Paper: PMC6095604
Gene lists read by software from the paper's tables and supplementary files (Rummagene). Names were converted to human gene symbols, whatever the organism studied; row order is not kept.

Column: pbio.2006134.s015.xlsx-total-Gene_symbol
Caption: are involved in the interferon response pathway (Fig 1B, S2B Fig and S2 and **S3**)  List of genes with log2FC ≥1 or ≤−1 and p < 0.05 in MCF7 cells after treatment with CPI-48 for 6 days.(XLSX)  Click here for additional data file
Genes (452): ABCC3, ACOX2, ACSL4, ADAMTS1, ADAT2, ADD3, ADGRL2, ADM2, AKR1C2, ALDOC, AMER2, ANK1, ANXA9, APLN, APLP1, APOL6, ARHGAP29, ARID5A, ARMH4, ASCL1, ASNS, ATF3, ATP1B1, ATP8A2, AUTS2, B3GNT5, B4GALNT1, B4GALNT3, BASP1, BMP2, BRINP1, BST2, C14orf132, C3orf70, CA12, CA2, CACHD1, CACNB4, CACNG6, CALHM6, CAMK1, CAVIN1, CCDC28B, CCDC74A, CCDC83, CCN5, CCNA1, CD109, CD22, CDH18, CDK14, CENPV, CEP19, CERS1, CGNL1, CHAC1, CHD5, CHRD, CHST1, CIART, CLEC3A, CLMP, CLU, CMPK2, CNP, CNTLN, COCH, COL14A1, COL5A1, COL6A1, CORO1A, CPM, CRAT, CRLF1, CSPG5, CSRP2, CTXN1, CUX2, CXADR, CXCR4, CYBRD1, CYP4B1, DACT3, DBN1, DDIT3, DDIT4, DDX60, DDX60L, DHRS3, DIO1, DIO3, DIRAS1, DLK2, DMRTA1, DNM1, DPF1, DPYSL5, DRD2, DTX3L, EFEMP1, EGLN3, EGR2, EHF, EIF2AK2, ELAVL2, ELL2, ENO2, EPHA4, EPHA6, ESAM, FADS1, FAM111B, FAM178B, FAM222A, FAM50A, FASTKD1, FAT1, FAT4, FERMT1, FGF13, FGFR2, FLNB, FLT3, FOXN1, FSCN1, FSD1, FSIP1, FSTL3, FXYD6, FZD8, GALNT16, GAS1, GATA4, GCHFR, GCNT4, GEM, GGT5, GNAI1, GNG13, GP2, GPC3, GPR37, GPRC5B, GRHL3, GRIN2D, H1-2, H2AC8, H2BC11, H2BC17, H3C8, HAPLN1, HAS2, HAS3, HCFC1R1, HELZ2, HMCN1, HMGCLL1, HOXB9, HOXD8, HSD11B2, HTR1D, HTR7, HTRA1, HUNK, HYI, ID4, IFI35, IFI44L, IFI6, IFIH1, IFIT1, IFIT2, IFIT3, IFIT5, IFITM1, IFITM3, IGFBP3, IGFBP4, IGFBP5, IL1R1, IL20, IL24, INHBE, IRAK1, IRF9, IRS1, ISG15, ITGA1, ITGAL, ITGB6, ITGB8, ITM2C, JAK2, JDP2, KCTD12, KIF12, KISS1R, KREMEN2, KRT13, L1CAM, LAMB1, LAMP3, LARP6, LCP1, LETMD1, LGALS1, LGALS3BP, LGI2, LHX2, LIAS, LMO3, LMTK1, LONRF3, LRATD1, LRG1, LXN, LYN, LYPD1, MAFA, MAFB, MALRD1, MAML2, MAOB, MAP1B, MAP2, MAP6, MAPK11, MAPK8IP2, MARCKS, MARVELD1, MATN3, MBNL2, MCAM, MDGA1, MEIOC, MEX3B, MKX, MLLT11, MMP9, MOB3B, MRC2, MSMB, MTSS1, MYC, MYCL, MYRIP, NANOS1, NELL2, NFATC4, NFIX, NIBAN1, NLRP1, NMI, NOVA2, NPTX1, NRARP, NRG3, NRXN3, NTNG1, OAS1, OAS2, OAS3, OASL, OLFM2, OR2B6, OTULINL, OXGR1, PADI3, PAG1, PALMD, PARM1, PARP10, PARP12, PARP14, PARP9, PAX9, PCDH7, PCED1B, PDE1A, PDE4A, PDZK1, PEG10, PGM2L1, PHEX, PHLDB2, PIK3R5, PKIA, PLAAT2, PLAC1, PLBD1, PLCL1, PLEKHB1, PLPPR2, PLXNA2, PLXNA4, PNMA2, PODNL1, POU3F2, PPARGC1A, PPP1R14C, PREX1, PRICKLE1, PRKD1, PROKR1, PRPH, PRR36, PRRT2, PTGER2, PTGER3, PTHLH, PWWP3B, QDPR, RAB30, RAP1GAP, RCAN2, RCN1, REC8, RFTN1, RGS16, RGS22, RHBDL3, RHOBTB1, RHOH, RIGI, RIMKLA, RIPOR3, RND3, RNF144A, ROR1, RORC, RPRM, RSAD2, RTL5, RUBCNL, SACK1A, SALL2, SALL4, SAMD12, SAMD9, SAMHD1, SATB1, SBK1, SCNN1A, SELL, SEMA5A, SEMA6A, SEMA6D, SERPINA1, SERPINA3, SERPINA5, SH3GL3, SHFL, SIDT2, SIX2, SLC1A1, SLC1A2, SLC26A2, SLC36A4, SLC3A2, SLC52A3, SLC7A11, SLC7A5, SLCO4C1, SLFN5, SLIT2, SNX22, SORBS1, SOWAHA, SOX2, SOX3, SOX9, SP100, SP110, SPHK1, SPSB4, SSTR2, ST6GALNAC5, ST8SIA4, ST8SIA6, STAT1, STC2, STEAP3, STMN3, STON2, SULF1, SUSD2, SYNGR3, SYNM, SYNPO2, TACR1, TACR2, TAGLN, TAPBPL, TARS1, TBC1D8B, TCF7L1, TENM4, TGFB2, TGFBI, TGFBR3, THRSP, TIMP2, TLE4, TMEM120B, TMEM121, TMEM140, TMEM144, TMEM205, TMEM26, TMEM37, TMEM40, TMPRSS3, TMSB15A, TMSB4X, TMT1A, TNFRSF19, TNS4, TP63, TPCN1, TPPP, TRAF3IP2, TRIB2, TRIB3, TRIM54, TRPC6, TSC22D3, TSHZ3, TSPEAR, TUBA1A, TUBB4A, TUBE1, UBE2L6, UBE2QL1, ULBP1, UNC5C, USP11, USP18, VEGFA, VGF, VIM, VXN, WDR31, WFDC2, WNT9A, XK, ZCCHC12, ZDHHC11B, ZDHHC22, ZMYND8, ZNF385B, ZNF462, ZNF750

Column: pbio.2006134.s013.xlsx-Fig_6-Fig_6A
Caption: maximal inhibitory concentration (IC50) values in the nM range (S1G and S1H Fig and **S1 Data**)  Numerical data used in all the figures.(XLSX)  Click here for additional data file
Genes (5): IFI44, IFI44L, IFIT1, IFIT3, OAS2

Column: pbio.2006134.s013.xlsx-S3_Fig-S3B
Caption: maximal inhibitory concentration (IC50) values in the nM range (S1G and S1H Fig and **S1 Data**)  Numerical data used in all the figures.(XLSX)  Click here for additional data file
Genes (32): APOBEC3F, APOBEC3G, CXCL10, FCGR1A, GPR146, IFI44, IFI44L, IFIH1, IFIT1, IFIT3, IFITM3, IRF1, IRF7, ISG15, ISG20, LY6E, MAFK, MGAT1, MITD1, MX2, OAS1, OAS2, OASL, PARP12, PML, RIGI, SP110, STAT1, TAP1, TRIM25, TRIM62, USP2

Column: pbio.2006134.s010.docx-0-KDM5A-1
Caption: puromycin. sgRNA controls were described previously [67]. Other sgRNA targeting sequences are listed in **S2 Table**  List of sgRNA targeting sequences.sgRNA, single guide RNA.(DOCX)  Click here for additional data file
Genes (10): IFIH1, IRF7, IRF9, MAVS, RIGI, STAT1, STAT2, STING1, TBK1, TLR3

Column: pbio.2006134.s014.xlsx-total-Gene_symbol
Caption: Third, KDM5-C70 treatment induced KDM5B and KDM5C protein levels without affecting KDM5A protein level (**S2**)  List of genes with log2FC ≥1 or ≤−1 and p < 0.05 in MCF7 cells after treatment with KDM5-C70 for 6 days.(XLSX)  Click here for additional data file
Genes (1775): A4GALT, AAMP, ABCA12, ABCA2, ABCA3, ABCA7, ABCB4, ABCB8, ABCB9, ABCC3, ABCC4, ABCD1, ABCD4, ABHD17A, ABTB1, ACADS, ACAT2, ACBD4, ACD, ACKR3, ACOT7, ACOT8, ACOX2, ACSF3, ACSL1, ACSL4, ACTN4, ACTR1B, ACY1, ADAM15, ADAM23, ADAM8, ADAMTS1, ADAMTS13, ADAMTSL3, ADAR, ADAT2, ADCK5, ADD3, ADGRG1, ADGRG2, ADGRL2, ADIRF, ADISSP, ADM2, ADM5, ADORA1, ADRA2C, AFF2, AGPAT2, AGR3, AGTRAP, AHR, AIP, AJM1, AKNA, AKR1C2, AKT2, ALDH1A3, ALDH3B1, ALDH3B2, ALDOA, ALDOC, ALG12, ALKBH7, AMBP, AMDHD2, AMER2, AMPD1, AMPD2, ANAPC11, ANAPC2, ANGPTL4, ANKRD11, ANKRD33B, ANKRD42, ANKS3, ANO9, ANOS1, ANXA2R, ANXA9, AP1B1, AP1G2, AP2A1, AP5Z1, APCDD1, APLF, APLP1, APOBR, APOD, APOL1, APOL6, APRT, AQP3, ARAP1, ARFGAP1, ARHGAP29, ARHGAP33, ARHGAP39, ARHGAP42, ARHGEF1, ARHGEF10L, ARHGEF16, ARL2, ARL4A, ARL6, ARMC6, ARMH4, ARPC1B, ARRDC1, ARSA, ARSB, ARVCF, ASB13, ASB9, ASCL1, ASL, ASNS, ASPHD1, ASPSCR1, ASTL, ATAD3A, ATAD3B, ATF4, ATG16L2, ATG2A, ATG4D, ATP13A1, ATP13A2, ATP13A4, ATP1B1, ATP2A3, ATP2B1, ATP2C2, ATP5F1D, ATP6V1F, ATP8A1, ATP8A2, AURKAIP1, AUTS2, B3GAT3, B3GNT5, B4GALNT1, B4GALT6, B4GALT7, B9D2, BAD, BAIAP2, BAIAP3, BASP1, BATF, BBC3, BBLN, BCAM, BCAR1, BCAS4, BCAT1, BCAT2, BCL9L, BCR, BCS1L, BDKRB2, BFSP2, BICDL2, BIN3, BLVRB, BMP2, BMP4, BMP5, BNC1, BOP1, BORCS6, BRAT1, BRINP1, BRINP2, BSG, BST2, BTBD2, C12orf75, C14orf132, C19orf25, C19orf47, C1GALT1, C1QTNF6, C1orf159, C21orf58, C2orf81, C3orf70, C5, CA2, CABYR, CACFD1, CACHD1, CACNA1H, CACNB4, CACNG6, CACTIN, CADM1, CALHM6, CALML5, CAMK1, CAMKK1, CAMSAP3, CAMTA2, CAPG, CAPN1, CAPN10, CAPN15, CAPS, CARD10, CARD14, CARD19, CASKIN2, CASZ1, CAV1, CAV2, CBS, CC2D1A, CCDC12, CCDC124, CCDC169, CCDC184, CCDC22, CCDC24, CCDC57, CCDC61, CCDC74A, CCDC74B, CCDC78, CCDC82, CCDC83, CCDC85B, CCDC85C, CCDC88B, CCN2, CCN5, CCNA1, CCNE1, CCNE2, CCR7, CCS, CD109, CD151, CD22, CD320, CD74, CD81, CD82, CDC25A, CDC42EP1, CDC42EP2, CDH18, CDK10, CDK14, CDK18, CDK20, CDK5RAP3, CDK6, CDNF, CDT1, CDV3, CEBPB, CELSR1, CELSR2, CENPM, CENPV, CEP112, CEP131, CEP170B, CEP19, CERCAM, CERKL, CERS4, CFAP410, CHAC1, CHCHD5, CHCHD6, CHERP, CHID1, CHLSN, CHMP1A, CHN2, CHPF, CHST1, CHST8, CHTF18, CIAO3, CIART, CIC, CITED4, CKB, CLASRP, CLCN7, CLDN1, CLDN3, CLDN4, CLEC11A, CLEC3A, CLIC5, CLMB, CLMP, CLN3, CLN6, CLPP, CLU, CLUH, CMPK2, CNKSR1, CNOT12, CNTLN, COCH, COL14A1, COL18A1, COL27A1, COL4A5, COMMD4, COMTD1, COPE, COPS7A, COQ4, COQ8A, COQ8B, CORO1B, COX17, COXFA4L2, CPAMD8, CPEB2, CPLANE1, CPM, CPSF1, CPTP, CRACR2B, CREB5, CREG2, CRIP2, CROCC, CRTC1, CRYBG3, CRYL1, CSAD, CSK, CSNK1G2, CSRP2, CST9, CTDP1, CTDSP1, CTIF, CTSD, CTSV, CTU2, CUX2, CXADR, CXCR4, CYB5R3, CYBRD1, CYC1, CYP4B1, CYP4F11, CYP51A1, CYRIA, CYSTM1, D2HGDH, DACT3, DAGLA, DAPK2, DAPK3, DDIT3, DDIT4, DDX49, DDX54, DDX60, DDX60L, DEAF1, DEF6, DEGS2, DENND6B, DGAT1, DGAT2, DGCR6L, DGKQ, DGKZ, DHODH, DHRS2, DHRS3, DHX34, DHX37, DIAPH2, DIO1, DIRAS1, DKK1, DLG2, DMPK, DMRTA1, DNAH1, DNAJA1, DNAJB5, DNAJC12, DNAJC4, DNPEP, DNPH1, DOCK11, DOCK6, DOCK8, DOHH, DOK1, DOK7, DPH1, DPM3, DPP7, DPY19L1, DPYSL5, DRAP1, DRC10, DRC12, DRD2, DSE, DTX2, DTX3L, DUS1L, DUS3L, DUSP2, DVL1, E2F7, E4F1, ECE1, ECE2, ECH1, ECI1, ECSIT, EDIL3, EDN1, EEF1A2, EEF2, EEIG1, EFEMP1, EFHD1, EFNA1, EFNB2, EGFL7, EGFR, EGLN3, EGR2, EGR3, EHF, EIF2AK2, EIF3G, EIF4EBP1, EIF5, EIPR1, ELF3, ELF5, ELL, ELL2, ELMO3, ELOB, EME2, EMID1, EML2, EML3, EML5, ENC1, ENGASE, ENKD1, ENO2, EPHA4, EPHA6, EPN1, EPN3, EPS8L2, ERAP1, ERBB2, ERBB4, ERC2, ERCC2, ERF, ERGIC1, ERVMER34-1, ESAM, ESPN, ESRRA, ETFB, EVL, EXD3, EXOSC4, EXOSC5, EYA2, F12, F2R, F2RL1, F8, FAAH, FAAP100, FAAP20, FADS1, FAH, FAM107B, FAM110A, FAM110B, FAM111B, FAM171A1, FAM171A2, FAM174C, FAM178B, FAM181B, FAM234A, FAM3A, FAM53B, FAR2, FARSA, FASN, FASTK, FASTKD4, FAT1, FAT4, FAU, FAXDC2, FBRSL1, FBXL14, FBXL15, FBXL19, FBXL22, FBXL6, FBXL8, FBXO5, FBXW5, FBXW9, FCGR2B, FCGRT, FCHSD1, FCRLB, FCSK, FDXR, FERMT1, FGD3, FGF12, FGF13, FGFR2, FGFR4, FHIP2B, FHOD3, FIBCD1, FIGN, FILIP1L, FIRRM, FIS1, FKBP2, FKBP8, FLNB, FLRT3, FLT1, FLT3, FLYWCH1, FLYWCH2, FOXI3, FOXN1, FOXO4, FOXRED1, FPGS, FREM1, FRMD3, FRMD4A, FRMD8, FRS3, FSIP1, FXYD6, FYN, FZR1, G6PD, GAA, GAB2, GABARAP, GABRD, GADD45B, GADD45GIP1, GAK, GALC, GALK1, GALNT16, GAS1, GAS2L1, GAS6, GATA4, GATD1, GBP4, GCAT, GCDH, GCNT4, GDF15, GDPD3, GEM, GET4, GGA1, GGT5, GGT6, GIGYF1, GLCE, GLI4, GLMP, GNAI1, GNB1L, GNB2, GNPTG, GPAA1, GPC1, GPC3, GPER1, GPNMB, GPR108, GPR137C, GPR158, GPR37, GPR68, GPRC5B, GPRC5C, GPRIN3, GPS1, GPSM1, GPT2, GRAMD1A, GRB14, GREB1, GRHL3, GRHPR, GRIN2D, GRK2, GRK5, GRK6, GSE1, GSN, GSTM4, GSTZ1, GTF2IRD1, GUCY1A2, GUK1, GULP1, H1-10, H2AC6, H2BC11, H2BC21, H3C10, H3C8, H4C8, HACL2, HAGH, HAGHL, HAPLN1, HAS2, HAS3, HAUS5, HDAC11, HDAC5, HDAC7, HDHD3, HDHD5, HEG1, HEMK1, HERC5, HERC6, HEXD, HEY1, HEY2, HGH1, HID1, HIGD1A, HIP1R, HMCN1, HMG20B, HMGCLL1, HNMT, HOOK2, HOXB9, HOXD8, HR, HSD11B2, HSF1, HSF4, HSPB1, HSPBP1, HSPG2, HSPH1, HTR1D, HTR7, HTRA1, HUNK, HYAL2, HYCC1, ICAM3, ID1, ID4, IDH3G, IDS, IDUA, IFI44L, IFI6, IFIH1, IFIT1, IFIT2, IFIT3, IFIT5, IFITM1, IFITM10, IFITM3, IFNL1, IFRD2, IFT140, IFT172, IGDCC3, IGF1R, IGFBP3, IGFBP4, IGFBP5, IKBKE, IKBKG, IL17RC, IL1R1, IL1RN, IL20, IL24, IMPA2, IMPDH1, INAFM1, INF2, INHBE, INO80E, INPP5J, INTS1, INTS11, IRF3, IRF9, IRS1, ISG15, ISOC2, ITGA1, ITGA5, ITGAL, ITGB2, ITGB8, ITIH6, ITM2C, ITPA, ITPKC, ITPR3, JAK2, JDP2, JMJD4, JMJD8, JOSD2, JUNB, JUP, KAT2A, KATNB1, KCNB1, KCNJ11, KCNK2, KCNK5, KCNK6, KCTD12, KCTD17, KDM4B, KDM6B, KDM7A, KHDRBS3, KIF12, KIF5C, KIFC3, KLC4, KLHDC4, KLHL17, KLHL5, KMO, KMT5C, KNDC1, KRT13, KRT19, LAMA5, LAMB1, LAMP3, LAMTOR2, LAMTOR4, LARP6, LCOR, LCP1, LDHD, LEF1, LETMD1, LGALS3BP, LGI2, LHFPL2, LIMK1, LLGL1, LLGL2, LMAN2, LMF1, LMNA, LMO3, LONP1, LONRF3, LOX, LPCAT2, LPIN3, LRATD1, LRCH4, LRFN4, LRG1, LRIG1, LRP1B, LRP2, LRP3, LRP4, LRP5, LRPAP1, LRRC24, LRRC45, LRRC8C, LRWD1, LTBP4, LTBR, LXN, LYN, LYPD1, LYPLA2, LYRM9, LZTS2, MACC1, MAFB, MAFK, MAG, MALRD1, MAMDC4, MAML2, MAN1A1, MAN2B1, MAN2C1, MAOB, MAP1B, MAP1S, MAP2, MAP2K2, MAP2K3, MAP2K7, MAP3K10, MAP3K11, MAP6, MAP9, MAPK8IP3, MAPRE2, MARCKS, MARK1, MATK, MATN3, MAU2, MBD3, MBNL3, MCF2L, MCM5, MCRIP1, MCRIP2, MCRS1, MECR, MED15, MED16, MED25, MEGF6, MEGF9, MEIOC, MEN1, METTL25B, METTL26, MEX3B, MGLL, MGMT, MGP, MIA2, MIB2, MICALL2, MICOS13, MIGA2, MIIP, MKNK2, MKX, MLLT1, MLLT11, MLPH, MLST8, MMP15, MMP17, MMP24OS, MMP25, MOB2, MOB3B, MOCS1, MOSPD3, MPG, MPI, MPND, MPST, MREG, MRI1, MROH1, MRPL12, MRPL2, MRPL23, MRPL28, MRPL4, MRPL41, MRPL54, MRPL55, MRPS12, MRPS2, MRPS28, MRPS6, MSI2, MSMB, MSRB1, MSRB3, MT-ND5, MT-ND6, MT2A, MTA1, MTLN, MTSS2, MTUS2, MUTYH, MVB12A, MVD, MVP, MX1, MXD3, MXD4, MYBBP1A, MYC, MYCL, MYG1, MYL5, MYO15B, MYO1F, MYRIP, MZF1, MZT2A, MZT2B, N4BP3, NAA10, NAA38, NADK, NADSYN1, NAGLU, NAGPA, NANOS1, NAT9, NBEA, NBEAL2, NCAPH2, NCDN, NCKAP5L, NCKIPSD, NCLN, NCOA1, NCOA7, NCOR2, NDOR1, NDUFA11, NDUFB7, NDUFS7, NDUFS8, NDUFV1, NECAB1, NECAB3, NECTIN4, NELFA, NELFB, NELL2, NEURL4, NEXMIF, NFATC4, NFE2L3, NFKBIB, NHERF1, NHERF2, NHP2, NHSL2, NIBAN1, NIBAN2, NINJ1, NLE1, NLRP1, NME2, NMI, NOB1, NOC2L, NOC4L, NOP53, NOSIP, NOVA2, NOXA1, NPAS3, NPDC1, NPEPL1, NPHP4, NPM3, NPNT, NPRL3, NPTX1, NPY1R, NR1H2, NR1H3, NR3C1, NR4A1, NR4A3, NREP, NRG3, NRP1, NRP2, NRXN3, NSMCE1, NSUN5, NT5C, NTHL1, NTN4, NTNG1, NUAK2, NUBP2, NUCB1, NUDT1, NUDT11, NUDT14, NUDT18, NUDT22, NUDT8, NUMA1, NUPR1, NXPH3, OAF, OAS1, OAS2, OAS3, OASL, OGDHL, OGFRL1, OPLAH, OR2B6, ORAI1, OSBPL5, OSBPL7, OSGIN1, OTULINL, OVGP1, OXGR1, OXLD1, P2RX2, P3H2, P3H4, PABPC1L, PACSIN1, PACSIN3, PADI3, PAG1, PAGR1, PAK1, PAK4, PALM, PALMD, PAPSS2, PAQR6, PARM1, PARP10, PARP12, PARP14, PARP9, PAX8, PAX9, PAXX, PC, PCDH7, PCDHGC3, PCED1B, PCK2, PCSK1N, PDE1A, PDE5A, PDGFB, PDK2, PDLIM7, PDZK1, PEG10, PEMT, PEX11G, PEX14, PEX16, PEX6, PFAS, PFKL, PFKM, PFKP, PGAP3, PGAP6, PGGHG, PGLS, PGLYRP2, PGM2L1, PGM5, PGR, PHEX, PHLDA3, PHLDB2, PHLDB3, PHPT1, PIDD1, PIEZO1, PIF1, PIGQ, PIK3IP1, PIM3, PIN1, PIP5K1B, PISD, PKD1, PKD1L2, PKIA, PKMYT1, PKN1, PKN3, PKP3, PLA2G6, PLAAT2, PLAAT3, PLAC1, PLBD1, PLCD1, PLCD3, PLCE1, PLCL1, PLD3, PLEC, PLEK2, PLEKHB1, PLEKHG1, PLEKHG3, PLEKHG5, PLEKHH2, PLEKHH3, PLEKHM2, PLIN3, PLIN5, PLSCR1, PLXNA3, PLXNA4, PLXNB2, PLXNB3, PMM1, PMVK, PNKP, PNMA2, PNPLA2, PNPLA6, PNPLA7, POGLUT3, POLD1, POLD4, POLL, POLM, POLR2E, POLRMT, POPDC1, POR, POU3F2, PPARD, PPARG, PPARGC1A, PPM1F, PPM1J, PPOX, PPP1R12C, PPP1R13L, PPP1R14B, PPP1R14C, PPP1R16A, PPP1R26, PPP1R35, PPP1R37, PPP4C, PRAG1, PREX1, PRICKLE1, PRICKLE3, PRKAA2, PRKCA, PRKCSH, PRKD1, PRMT2IP, PRMT7, PROKR1, PRPH, PRR12, PRR7, PRSS16, PRSS22, PRSS23, PRSS27, PRSS8, PRUNE2, PRX, PSMB10, PSMD9, PSPH, PTAFR, PTGER2, PTGER3, PTGES, PTGES2, PTHLH, PTPRF, PTPRU, PTRH1, PUS1, PUSL1, PWWP2B, PWWP3B, PXDC1, PXYLP1, PYCR1, PYGL, PYGO1, PYROXD2, QDPR, QPCTL, QTRT1, R3HDM4, RAB11B, RAB17, RAB1B, RAB24, RAB25, RAB30, RAB37, RAB3IL1, RAB40C, RAB9B, RABAC1, RABEP2, RABGGTA, RABL6, RACK1, RAD9A, RADIL, RAI1, RAI14, RAMP1, RAP1GAP, RAP2C, RAPGEF3, RAPGEFL1, RARA, RASSF8, RAVER1, RBBP8NL, RBM3, RBM42, RCAN2, RCN1, RECQL4, RECQL5, REEP6, REXO1, RFNG, RFX1, RFXANK, RGS16, RGS22, RHBDF2, RHBDL1, RHBDL3, RHOD, RHOH, RHOT2, RHOU, RHPN1, RIGI, RIMKLA, RIMS2, RIPOR3, RND3, RNF126, RNF144A, RNF215, RNF223, RNF44, RNPEPL1, ROMO1, ROR1, RORC, RPH3AL, RPL12, RPL13, RPL17, RPL18, RPL18A, RPL19, RPL28, RPL29, RPL3, RPL35, RPL36, RPL37, RPL4, RPL8, RPL9, RPLP0, RPLP1, RPLP2, RPP25L, RPRM, RPS15, RPS19, RPS19BP1, RPS21, RPS25, RPS27, RPS28, RPS29, RPS3, RPS5, RPS6KA2, RPS6KB2, RPS8, RPUSD1, RRM2, RRP1, RRP12, RRP9, RSAD1, RSAD2, RTL5, RTN1, RTN2, RTN4RL1, RUBCNL, RUSF1, RUVBL2, S100A14, S100A16, SAC3D1, SACK1A, SALL4, SAMD9, SAMHD1, SAPCD2, SATB1, SAXO4, SBF1, SC5D, SCAND1, SCAP, SCARB1, SCG2, SCN11A, SCNN1A, SCRN2, SCYL1, SDC2, SDF2L1, SDF4, SDHAF4, SDK2, SDSL, SELENOH, SELENOO, SELL, SEMA3B, SEMA3F, SEMA3G, SEMA4B, SEMA4C, SEMA5A, SEMA6A, SEMA6B, SEMA6D, SERF2, SERINC2, SERPINA1, SERPINA3, SERPINA5, SERPINI1, SESN2, SETD1B, SEZ6L2, SF3A2, SF3B5, SFMBT2, SGCB, SGCG, SGK1, SGMS2, SGSH, SGSM2, SGSM3, SGTA, SH2B1, SH2B3, SH2D3C, SH3BP2, SH3GL3, SH3GLB2, SHARPIN, SHC3, SHFL, SHISA2, SHKBP1, SHMT2, SIDT2, SIGIRR, SIRT6, SIRT7, SIVA1, SIX2, SIX5, SLAIN1, SLC12A9, SLC13A3, SLC16A3, SLC19A1, SLC1A1, SLC1A5, SLC25A10, SLC25A22, SLC25A25, SLC25A35, SLC26A2, SLC27A1, SLC2A13, SLC2A4RG, SLC33A2, SLC36A4, SLC37A3, SLC38A10, SLC38A12, SLC39A13, SLC3A2, SLC43A1, SLC4A2, SLC52A2, SLC52A3, SLC66A2, SLC6A14, SLC6A9, SLC75A1, SLC7A1, SLC7A11, SLC7A5, SLC8B1, SLC9A1, SLC9A7, SLCO4C1, SLF2, SLFN5, SLIT2, SLX9, SMAD7, SMARCA4, SMC1B, SMIM22, SMIM29, SMOX, SMTN, SNAPC2, SNTB1, SNX8, SOAT1, SORBS1, SOWAHA, SOX2, SOX9, SP100, SP110, SPATA20, SPDEF, SPEG, SPHK2, SPOCD1, SPOUT1, SPPL2B, SPSB2, SPSB3, SPSB4, SPTBN2, SRARP, SREBF1, SSH3, SSNA1, SSTR2, ST14, ST3GAL3, ST3GAL4, ST6GALNAC4, ST6GALNAC5, ST8SIA4, ST8SIA6, STAP2, STARD10, STARD4, STAT1, STC1, STC2, STEAP3, STK11IP, STK16, STK25, STK40, STOML1, STON2, STUB1, STXBP2, STXBP5, SULF1, SUN2, SYCP2, SYMPK, SYNE4, SYNGR2, SYNM, SYNPO2, SYPL2, SYT12, SYTL1, SYTL2, SZT2, TAB1, TACC1, TACR1, TAF1C, TAF6, TAGLN, TBC1D10A, TBC1D16, TBC1D2, TBL3, TBX2, TCEA2, TCF25, TCOF1, TECPR1, TEDC1, TEKT5, TELO2, TENM3, TENM4, TENT5A, TEPSIN, TEX14, TFAP4, TFF1, TFF3, TGFB2, TGFBR3, THAP3, THAP4, THEM6, THOP1, THRSP, THSD4, TIGAR, TIMM13, TIMM17B, TIMM44, TIMP2, TJP3, TKFC, TKT, TLCD1, TLE2, TLE4, TLE6, TLR2, TMC6, TMCC3, TMCO6, TMED1, TMEM120A, TMEM120B, TMEM129, TMEM132A, TMEM132B, TMEM134, TMEM140, TMEM141, TMEM144, TMEM150A, TMEM160, TMEM161A, TMEM175, TMEM184A, TMEM187, TMEM219, TMEM222, TMEM229B, TMEM259, TMEM26, TMEM37, TMEM40, TMEM54, TMEM8B, TMOD2, TMPRSS13, TMPRSS3, TMPRSS6, TMSB15A, TMSB4X, TMT1A, TMTC1, TMTC2, TMUB1, TNFAIP3, TNFRSF13C, TNFRSF19, TNFRSF21, TNFRSF25, TNIP1, TNK2, TNS2, TNS4, TOM1, TOMM40, TONSL, TOP1MT, TOR2A, TP53I13, TP63, TPCN1, TPRN, TRABD, TRAF2, TRAF3IP2, TRAF7, TRAP1, TRAPPC12, TRAPPC6A, TRIB3, TRIM14, TRIM21, TRIM5, TRIM54, TRMT1, TRMT2A, TRMT61A, TRNP1, TRPC6, TSC22D3, TSC22D4, TSHZ3, TSKU, TSLIG3C, TSNARE1, TSPAN1, TSPAN15, TSPAN4, TSPAN5, TSPAN9, TSPEAR, TSR3, TSSC4, TST, TTC7A, TUBA1A, TUBA3D, TUBAL3, TUBB8, TUBE1, TUBGCP6, TWF2, TWSG1, TXNRD2, UBALD1, UBALD2, UBASH3B, UBE2L6, UBE2M, UBE2QL1, UBE2S, UBTD1, UBXN1, UBXN11, UBXN6, UCKL1, ULK1, UNC5C, UPF1, UQCC3, UQCC5, UQCR10, USP18, USP19, USP20, USP35, VAC14, VAMP5, VEGFA, VEPH1, VGF, VIM, VMAC, VPS16, VPS28, VPS51, VPS9D1, VWA1, VXN, WDR13, WDR18, WDR24, WDR31, WDR4, WDR83, WDR90, WHRN, WNT5A, WRAP73, XAB2, XAF1, XG, XK, XYLT2, YDJC, YIF1A, YIF1B, YIPF2, YJU2, ZBTB17, ZBTB48, ZBTB7B, ZC3H12A, ZC3H3, ZCCHC12, ZDHHC11B, ZDHHC12, ZDHHC22, ZDHHC8, ZFP2, ZFPL1, ZFTRAF1, ZFYVE19, ZFYVE28, ZMAT5, ZMIZ2, ZMYND8, ZNF189, ZNF205, ZNF213, ZNF219, ZNF276, ZNF335, ZNF358, ZNF385B, ZNF408, ZNF414, ZNF446, ZNF462, ZNF467, ZNF512B, ZNF524, ZNF581, ZNF593, ZNF598, ZNF628, ZNF668, ZNF710, ZNF750, ZNF75A, ZNF76, ZNF787, ZNF804A, ZNF93, ZNFX1, ZNHIT1, ZNHIT2, ZNRD2, ZP3
